Source: Rummagene, which extracts columns of genes from supplementary tables. Genes are given as human symbols even where the study used another organism, and not in the table's order.

Genes (49): ATP1A2, MYH2, CALU, DDIT4, TNNI2, ATP2B1, TRIM63, MYH7, B2M, ATP2A2, ATG5, S100A1, TNNC1, PSMA7, ATP1A1, MYH1, MYL2, PSMB7, JPH2, STIM1, GABARAPL1, SLC8A1, TNNC2, FBXO32, CALM1, RYR1, TPM2, TNNI1, SCN4A, BNIP3, TPM1, CHRNA1, PSMB4, TRDN, TNNT1, CLCN1, CASQ1, CTSB, AQP4, ATP2A1, ORAI1, FBXO30, SLN, TNNT3, CTSL, CACNA2D1, CACNA1S, MYL11, JSRP1
Column: JCSM-15-2323-s003.docx-0-Gene

Genes (23): CACNA1S, AQP4, ATP2A2, SCN4A, RYR1, TRDN, CALU, STIM1, CHRNA1, ORAI1, CACNA2D1, JPH2, SLN, JSRP1, CASQ1, ATP1A2, CALM1, CLCN1, S100A1, ATP1A1, ATP2A1, ATP2B1, SLC8A1
Column: JCSM-15-2323-s004.docx-0-Variable

Paper: PMC11634509
